Paper: PMC6226452
Source: Rummagene, which extracts columns of genes from supplementary tables. Genes are given as human symbols even where the study used another organism, and not in the table's order.

Column: 41467_2018_7122_MOESM24_ESM.xlsx-21_eye_TFs_and_binding_motifs-Supplementary_Table_21_List_of_eye-related_transcription_factors_and_their_respective_binding_motifs
Caption: Supplementary Data 21
Genes (45): ATF4, ATOH7, BHLHE22, CRX, CTNNB1, DLX1, DLX2, FOXE3, FOXG1, FOXN4, HES1, HNF4A, HSF4, ISL1, LHX2, MEIS1, MEIS2, MITF, NEUROD1, NR2E1, NR2E3, NRL, OTX2, PAX2, PAX6, PITX3, POU2F1, POU4F1, POU4F2, PROX1, PTF1A, RAX, RXRA, SIX3, SIX5, SIX6, SMAD4, SOX1, SOX11, SOX2, VAX1, VAX2, VSX1, VSX2, ZEB1

Column: 41467_2018_7122_MOESM23_ESM.xlsx-20_Limb_TFs_and_binding_motifs-Supplementary_Table_20_List_of_limb-related_transcription_factors_and_their_respective_binding_motifs
Caption: Supplementary Data 20
Genes (64): AFF3, ALX1, ALX3, ALX4, DLX5, DLX6, EN1, ETS1, EVX2, GLI2, GLI3, GRHL2, HAND2, HNF1A, HOXA10, HOXA11, HOXA9, HOXC10, HOXC11, HOXD10, HOXD11, HOXD12, HOXD13, HOXD9, LEF1, LMX1B, MECOM, MEOX2, MSX1, MSX2, MYCN, NR2F2, OSR1, OSR2, PBX1, PBX2, PITX1, PITX2, PRRX1, PRRX2, RARA, RARB, RARG, RAX, RUNX2, SALL1, SALL3, SALL4, SHOX2, SMAD4, SOX11, SOX4, SOX9, SP8, SP9, TBX2, TBX3, TBX4, TBX5, TFAP2A, TFAP2B, TULP3, TWIST1, ZBTB16
